Source: Rummagene, which extracts columns of genes from supplementary tables. Genes are given as human symbols even where the study used another organism, and not in the table's order.

Genes (39): ACHE, AKR1B10, AR, BCHE, CES2, CHRM2, CYP17A1, CYP19A1, CYP2C19, CYP51A1, ESR1, ESR2, FAAH, FABP1, FABP3, FABP4, FABP5, G6PD, HMGCR, HSD11B1, HSD11B2, NPC1L1, NR1H3, NR1I3, PPARD, PREP, PRKCH, PTGES, PTPN1, PTPN11, PTPN6, RORA, RORC, SHBG, SLC6A2, SLC6A4, SQLE, SREBF2, TERT
Column: 41598_2025_98745_MOESM1_ESM.pdf-10-1

Genes (38): AKR1B10, APP, AR, ATP12A, BACE1, BRD2, BRD4, CDC25A, CDC7, CYP19A1, ESR2, FKBP1A, HPGD, HSD11B1, JAK1, JAK2, KMT5A, LTB4R, NOS2, NPC1L1, NR1H3, NR1I3, NR3C1, PARP1, PGR, POLB, PTAFR, PTGS1, PTPN1, PTPN11, PTPN2, RORA, SERPINA6, SHBG, SIGMAR1, SLC6A3, SRD5A2, TRPM8
Column: 41598_2025_98745_MOESM1_ESM.pdf-10-4

Genes (39): ADORA1, ADORA2A, AKT1, ALDH2, ALDH3A1, AURKA, AURKB, CA13, CA5B, CCNE1, CDC7, CDK5, CHRM1, CHRM3, CHRM5, DYRK1A, DYRK1B, EGLN3, FABP1, GRM4, GRM5, JAK1, JAK2, JAK3, LRRK2, MAP3K14, MAPK8, MCL1, NAAA, NUDT1, PDE7A, PDE7B, PTGS1, PTK2B, PTPRC, TBXAS1, TGM2, TOP2A, TYK2
Column: 41598_2025_98745_MOESM1_ESM.pdf-10-5

Genes (39): ADK, ADORA1, ADORA2A, ADORA3, AHCY, AHCYL1, ALPL, CA1, CA12, CA14, CA2, CA9, CDC25A, CDC25B, CDC25C, EGFR, FLT1, GAPDH, GBA1, GSTM2, GSTP1, HK1, HK2, HSPA5, HSPA8, IL2, KIT, MAP2K1, OGA, PNP, PYGL, PYGM, SLC28A2, SLC29A1, SLC5A1, SLC5A2, SLC5A4, STAT3, UPP1
Column: 41598_2025_98745_MOESM1_ESM.pdf-10-6

Genes (39): ADA, ADK, ADORA1, ADORA2A, ADORA2B, ADORA3, AKR1B1, CA1, CA12, CA13, CA14, CA2, CA7, CA9, CCND1, CDK1, CDK2, EGFR, GAA, GAPDH, GBA1, GRK1, GSK3B, HK1, HK2, HSPA5, HSPA8, LGALS3, LGALS9, MAPK1, MCL1, OGA, PNP, SLC28A2, SLC29A1, SLC5A1, SLC5A2, TK1, TYR
Column: 41598_2025_98745_MOESM1_ESM.pdf-10-7

Genes (39): ADRA2C, AKR1B10, ALOX5, AR, BACE1, BCHE, CNR1, CYP17A1, CYP19A1, ESR1, ESR2, FABP1, FABP3, FABP4, FFAR1, FNTA, GLUL, HSD11B1, HSD11B2, IDO1, IL6, KCNA5, KMT5A, NOS2, NPC1L1, NR3C1, NR3C2, PGR, PPARD, PTAFR, PTGS1, PTPN1, PTPN11, PTPN2, RORA, SIGMAR1, SLC6A3, SRD5A2, TNF
Column: 41598_2025_98745_MOESM1_ESM.pdf-10-8

Genes (39): ADAM17, ADORA3, AR, ATP12A, CNR1, CYP19A1, DRD2, EPHX2, ESR2, FABP1, FABP3, FABP4, FFAR1, GLUL, GPBAR1, HMOX1, HSD11B1, HSD11B2, IDO1, IL6, KAT2B, MAPK3, MPEG1, NOS2, NR3C1, NR3C2, OPRM1, PGR, POLB, PRKCA, PTGS1, PTPN1, PTPN2, RASGRP3, SERPINA6, SHBG, SIGMAR1, SLC6A3, XIAP
Column: 41598_2025_98745_MOESM1_ESM.pdf-10-10

Genes (39): ADAM17, ADK, ADORA1, ADORA2A, ADORA2B, ADORA3, CA1, CA12, CA13, CA14, CA2, CA7, CA9, CDK1, CDK2, EGFR, FUCA1, GAA, GAPDH, GBA1, HK1, HK2, HRAS, HSPA8, MGMT, MME, MMP1, MMP12, MMP13, MMP3, MMP7, MMP9, OGA, SLC29A1, SLC5A1, SLC5A2, SLC5A4, TK1, TYR
Column: 41598_2025_98745_MOESM1_ESM.pdf-10-11

Genes (39): AKR1B10, AR, BRD2, BRD4, CA12, CA13, CA7, CA9, CDC25C, CYP19A1, ESR2, FABP1, FABP3, FABP4, FABP5, G6PD, GABBR1, GABRA2, GPBAR1, HSD11B1, JAK1, MPO, NPC1L1, NR1H3, NR1H4, NR3C1, POLB, PRKCA, PTGES, PTGS1, PTGS2, PTPN1, PTPN2, PTPN6, SAE1, SCD, SERPINA6, SHBG, UGT2B7
Column: 41598_2025_98745_MOESM1_ESM.pdf-10-12

Genes (39): ABCC9, AOC3, AR, ATP12A, ATP1A1, BRD2, BRD4, CA2, CA7, CDC25A, CDC25B, CDK5R1, CYP11B1, CYP11B2, CYP19A1, CYP51A1, DRD4, F2RL1, HMOX1, IARS1, KCNJ11, LRRK2, MGLL, MIF, PDCD4, PGR, PLA2G1B, PLA2G2A, PPARG, PPP1CC, PPP2CA, PRKCA, PSEN2, PTGS2, PTPN11, RPS6KA5, SIGMAR1, TAS2R31, TTL
Column: 41598_2025_98745_MOESM1_ESM.pdf-10-13

Genes (14): ACP1, CNR1, CYP24A1, FNTA, FNTB, HIF1A, PDE4D, PLA2G1B, POLB, PTPN2, PTPRF, SCD, TOP1, VDR
Column: 41598_2025_98745_MOESM1_ESM.pdf-11-BACE1

Genes (42): ADAMTS5, AHCY, ALPL, BRAF, CCNB3, CDC25B, CDK2, CHUK, CTSL, CYP11B1, CYP11B2, DDX3X, DGAT1, DUSP1, EPAS1, F13A1, GCK, GRM2, HMOX1, HSP90B1, IDO1, KDM5A, KDM5B, KDR, MALT1, MGLL, MPO, PARP1, PDE4B, PDE5A, PDGFRB, PIM2, PTGDR, PTGDR2, PTPN1, PTPRF, TDP2, TNNI3K, USP10, USP13, VCAM1, XDH
Column: 41598_2025_98745_MOESM1_ESM.pdf-11-CDK5R1

Genes (38): ACE, ADA, ADORA2B, AMPD3, CCNA1, CCNA2, CDK2, DHODH, ERN1, FBP1, FUCA1, ICAM1, IKBKB, IRAK4, KDM4B, KDM5B, KDM5C, LDHA, LDHB, MAN2B1, MCL1, MME, MMP1, MMP12, MMP13, MMP7, MMP8, NGFR, NTRK1, PPARG, PRKDC, RAP1A, SELE, SLC5A11, TK1, TOP1, TYR, VCAM1
Column: 41598_2025_98745_MOESM1_ESM.pdf-11-PIK3CG

Genes (5): CCNA1, CCNA2, CCNB1, CDK4, MANBA
Column: 41598_2025_98745_MOESM1_ESM.pdf-11-EDNRA

Genes (23): BRD2, BRD3, BRD4, CA4, CHRM4, DRD2, EPHX2, FNTB, HSD17B2, ITGAL, MDM2, OPRD1, OPRK1, OPRM1, PARP1, PGGT1B, POLB, PRKCH, PTGES, SERPINA6, SHBG, SLC6A4, TRPV3
Column: 41598_2025_98745_MOESM1_ESM.pdf-11-TRPM8

Genes (42): AKR1B10, APH1A, APH1B, CA1, CA4, CA6, CA9, CYP17A1, EGFR, ICMT, JAK1, JAK2, JAK3, LRRK2, LTA4H, MAP3K14, MAPK1, MAPK14, NCSTN, NPC1L1, NPY5R, PDE10A, PIM1, PIM3, PPARG, PRKCB, PRKCD, PRKCE, PRKCG, PRKCH, PRKCQ, PSEN1, PSEN2, PSENEN, PTGES, PTPN11, SCN9A, TRPM8, TRPV3, TYK2, TYMS, VDR
Column: 41598_2025_98745_MOESM1_ESM.pdf-11-CA2

Genes (17): ADA, AHCY, AHCYL1, CCNA1, CCNA2, EDNRA, EPHX2, GRK1, GSK3B, HSPA5, MAP2K1, MAP3K7, PFKFB3, PNP, PYGM, SLC28A2, TOP1
Column: 41598_2025_98745_MOESM1_ESM.pdf-11-MMP8

Genes (28): ABCB1, ADRB1, ADRB2, ADRB3, APH1A, APH1B, CDC25A, CDC7, DRD1, GABRB2, GABRG2, JAK3, KDR, KIT, MAPK14, NCSTN, NOS1, NOS3, PIM1, PSEN1, PSEN2, PSENEN, ROCK1, ROCK2, TERT, TOP2A, TYK2, UBA2
Column: 41598_2025_98745_MOESM1_ESM.pdf-11-JAK2

Genes (15): ABCC9, APH1A, APH1B, CA6, CASP1, CDC7, CDK5, GSR, MPO, NCSTN, PDE10A, PSEN1, PSENEN, RASGRP3, TOP2A
Column: 41598_2025_98745_MOESM1_ESM.pdf-11-CA3

Genes (24): ADORA3, CASP1, CASP3, CASP7, CCNB1, CCNB2, CDK1, CDK2, CDK5, CHEK1, CTSS, ERBB2, FADS1, GABRA5, GABRB3, GABRG2, GALR3, GSR, GSTP1, MAPK10, NISCH, PLAUR, PTPN13, SRD5A1
Column: 41598_2025_98745_MOESM1_ESM.pdf-12-CYP2A6

Genes (12): AR, BACE1, CYP17A1, CYP19A1, CYP51A1, HSD11B1, IDO1, ITGAL, NPC1L1, PTPN2, RORA, SIGMAR1
Column: 41598_2025_98745_MOESM1_ESM.pdf-13-16

Genes (12): GLI1, HSD11B1, HSD11B2, IL2, JUN, PPM1B, PPP1CC, PPP2CA, PPP2R5A, PTPN1, SLC29A1, SLC5A2
Column: 41598_2025_98745_MOESM1_ESM.pdf-13-18

Genes (12): ADORA2A, ATP1A1, HSD11B1, HSD11B2, PPM1B, PPP1CC, PPP2CA, PPP2R5A, PTPN1, RORC, STAT3, TTL
Column: 41598_2025_98745_MOESM1_ESM.pdf-13-19

Genes (12): AR, CA1, CA2, CA4, CDC25A, ESR2, NPC1L1, NR1H3, NR1I3, SHH, TRPM8, UGT2B7
Column: 41598_2025_98745_MOESM1_ESM.pdf-13-20

Genes (12): ADRA1A, ADRA2A, ADRA2B, ADRA2C, CA2, CTSK, CYP19A1, EPHX1, HMGCR, MAOA, PDE4D, PPARG
Column: 41598_2025_98745_MOESM1_ESM.pdf-13-22

Genes (12): ADAM17, AR, BRD2, BRD4, CYP19A1, GLUL, IL6, NOS2, NR3C1, NR3C2, PTGS1, SERPINA6
Column: 41598_2025_98745_MOESM1_ESM.pdf-13-23

Genes (12): ACP1, AKR1B10, AR, CD81, CYP19A1, HSD11B1, LTB4R, NR3C1, PLA2G1B, PTPN2, SERPINA6, SHBG
Column: 41598_2025_98745_MOESM1_ESM.pdf-13-26

Genes (12): AR, CYP11B1, CYP19A1, CYP51A1, ESR1, ESR2, HMGCR, NPC1L1, NR1H3, PTPN1, SHBG, SREBF2
Column: 41598_2025_98745_MOESM1_ESM.pdf-13-27

Genes (12): ADORA3, AKR1C3, AR, C5AR1, CCR1, IDO1, MAPK3, PGGT1B, PSEN2, SHBG, SLC6A3, SQLE
Column: 41598_2025_98745_MOESM1_ESM.pdf-13-28

Genes (12): AR, CYP17A1, CYP19A1, HSD11B2, NPC1L1, NR3C1, PGR, PRKCH, PTGES, PTPN1, RORA, SERPINA6
Column: 41598_2025_98745_MOESM1_ESM.pdf-13-29

Genes (42): ABCC9, AKR1B10, ALOX5, BCHE, CCR5, CDC25A, CDK5R1, CES2, CHRM1, CHRM3, CHRM4, CHRM5, CYP2C19, DRD2, EGFR, ESR2, FDFT1, FKBP1A, G6PD, HMGCR, HMOX1, HSD11B2, KCNE1, KCNJ11, LRRK2, LTA4H, MAPK1, NOS2, NR1H3, NR3C1, NR3C2, PGR, PRKCH, PSEN2, PTGS2, PTPN1, PTPN11, SERPINA6, SHBG, SLC6A3, TAAR1, TYMS
Column: 41598_2025_98745_MOESM1_ESM.pdf-14-PTGES

Genes (42): ADK, ADORA2A, ADORA2B, ADORA3, AKR1B1, AR, CDK2, CXCR2, DHODH, DYRK1A, DYRK2, F2, FLT1, GBA1, HK1, HSPA5, HSPA8, KDM3A, KDM4C, KDM4D, KDM5B, KDR, KIT, MAP2K1, MAPK10, MAPK14, MME, MMP1, MMP12, MMP13, MMP7, MMP8, MMP9, OGA, PRKCA, PRKCH, PRKCQ, PYGL, SLC28A2, SLC5A1, TOP1, TYR
Column: 41598_2025_98745_MOESM1_ESM.pdf-14-HK2

Genes (24): APP, BRD2, BRD4, CDC25B, CDC7, CYP11B1, CYP11B2, CYP19A1, ESR1, FKBP1A, GPBAR1, HSD11B1, JAK1, JAK2, JAK3, LRRK2, NR3C1, PGR, POLA1, PTAFR, PTGS2, SHBG, TRPV1, TYK2
Column: 41598_2025_98745_MOESM1_ESM.pdf-14-NR1H4

Genes (27): AR, CHRNA4, CTRB1, CTSB, CTSH, CTSL, CYP11B1, CYP11B2, F2, FLT3, FNTA, FNTB, GABRA2, GABRB2, GABRG2, HSD17B3, IDO1, IL1B, KCNK2, LIPE, PDE10A, PLA2G6, PRSS1, RPS6KA5, TAAR1, TAS2R31, TTL
Column: 41598_2025_98745_MOESM1_ESM.pdf-14-ATP12A

Genes (29): APP, CDC7, CHEK1, CXCR2, DRD1, ESR2, FABP1, FABP3, FABP4, FKBP1A, FNTA, FNTB, HSD11B1, JAK1, JAK2, JAK3, KMT5A, LTB4R, MAPK14, MPO, PARP1, PIM1, PRKCA, PTAFR, PTPN1, SHBG, TAAR1, TRPM8, TYK2
Column: 41598_2025_98745_MOESM1_ESM.pdf-14-GPBAR1

Genes (42): BRD2, BRD4, CA12, CA13, CA7, CDC25B, CDC7, ESR1, ESR2, FAAH, FABP3, FABP4, FABP5, FNTA, ITGAL, JAK1, JAK3, MIF, NOS2, NPC1L1, NR1H3, NR3C2, PARP1, PDE4D, POLA1, POLB, PREP, PRKCA, PTGDR, PTGER2, PTGFR, PTGIR, PTGS1, PTGS2, PTPN1, PTPN11, PTPN6, PTPRF, SLC22A6, SLC6A4, SRD5A2, TYK2
Column: 41598_2025_98745_MOESM1_ESM.pdf-14-RORC

Genes (29): ACHE, BRD2, BRD4, CA2, CDK1, CDK5, CDK5R1, CHEK1, CHRM2, CHRNA3, CHRNB4, CYP17A1, CYP2C19, DRD2, G6PD, JAK1, JAK2, JAK3, MIF, MPO, NR1I3, OPRK1, OPRM1, RORA, RORC, SLC6A2, SLC6A4, SQLE, TYK2
Column: 41598_2025_98745_MOESM1_ESM.pdf-14-CYP11B2

Genes (42): BACE1, CAMK2D, CCNB3, CCR5, CDC7, CDK1, CNR2, EDNRA, F2R, FDFT1, GCGR, GSK3B, HSD17B2, HSD17B3, HTR1A, IL6ST, JAK1, JAK2, KCNH2, LRRK2, MAOA, MAOB, MAP3K5, MAPK14, MDM2, MMP1, MMP3, MMP9, NPY5R, PRKCB, PRKCD, PRKCE, PRKCG, PRKCH, PRKCQ, PYGL, RASGRP1, SPHK1, SPHK2, TACR1, TACR2, TRPA1
Column: 41598_2025_98745_MOESM1_ESM.pdf-14-EPHX2

Genes (42): ACP1, ADORA3, AKR1B10, BACE1, BCHE, CA12, CA14, CA4, CA6, CDC25A, CDC25B, CES2, ESR2, FABP3, FABP4, FABP5, FDFT1, G6PD, HSD11B1, IDO1, ITGAL, KAT2B, MAPK3, MPEG1, NOS2, NR1H3, NR3C2, PDE4D, PLA2G1B, POLB, PPARA, PPARD, PPARG, PTGER1, PTGER2, PTPN2, PTPN6, SHBG, SIGMAR1, SLC6A3, SRD5A2, TNF
Column: 41598_2025_98745_MOESM1_ESM.pdf-14-PTPN11

Genes (41): ACP1, ADORA3, AOC3, BRD2, BRD4, CA12, CA13, CA14, CA3, CA4, CA5B, CA6, CA7, CCNB3, CD81, CDC7, CDK1, CHRNA3, CYP11B2, DRD4, FNTA, HTR4, ICMT, JAK1, JAK2, JAK3, MAP2K1, MAPK3, MMP1, MPO, MTNR1A, PDE10A, PLA2G1B, POLB, PTAFR, PTGER2, PTPRF, PYGL, SLC22A6, TRPV3, TYK2
Column: 41598_2025_98745_MOESM1_ESM.pdf-15-CYP11B1

Genes (11): ADAM17, AGTR1, CCNA1, CCNA2, FUCA1, MANBA, MMP3, PCSK7, PYGM, TTL, UPP1
Column: 41598_2025_98745_MOESM1_ESM.pdf-15-CASP3

Genes (37): ADRB1, ADRB2, ADRB3, APH1A, APH1B, BACE1, CA14, CA4, CA5A, CA5B, CA6, CDK5, CDK5R1, CDK9, CES2, CHEK1, CHRM1, CHRNA3, CHRNB4, FNTB, G6PD, HMGCR, JAK2, MAPK14, MPO, NCSTN, NOS1, NOS3, PGR, PIM1, PSEN1, PSEN2, PSENEN, PTGES, SCD, SLC6A3, TYR
Column: 41598_2025_98745_MOESM1_ESM.pdf-15-CDC25A

Genes (42): ADA, ADORA1, ADORA2A, APP, AVPR1A, AVPR2, CCND1, CHRM1, CHRM3, CHRM4, CHRM5, CYP19A1, CYP2C9, GABBR2, GRM5, HDAC6, JAK3, KCNA3, KDR, LTA4H, LTB4R, MAP2K1, MAP3K11, MAPK1, MAPK8, PARP1, PDE10A, PDE2A, PER2, PIM1, PIM2, PIM3, PLA2G7, PRCP, SCN9A, ST6GAL1, TGFBR1, THRB, TTL, TYK2, TYMS, UGT2B7
Column: 41598_2025_98745_MOESM1_ESM.pdf-15-KCNA5

Genes (19): ALOX5, AOC3, ATP12A, CA5A, CA5B, CD81, FAAH, FNTA, FNTB, NR1I2, NR1I3, PIK3CA, PIK3R1, PREP, PTGER4, PTGIR, PTGS1, SCD, SRD5A1
Column: 41598_2025_98745_MOESM1_ESM.pdf-15-CA13

Genes (15): ABCC9, APH1A, APH1B, CCNB1, CCNB2, CDK1, CDK5, CHRNB4, FNTB, JAK1, KCNQ1, MKNK1, NCSTN, PSEN1, PSENEN
Column: 41598_2025_98745_MOESM1_ESM.pdf-16-MGLL

Genes (11): APH1A, APH1B, CCNB1, CCNB2, CDK1, CDK4, GABBR1, NCSTN, PKM, PSEN1, PSENEN
Column: 41598_2025_98745_MOESM1_ESM.pdf-16-AURKA

Genes (8): HSD11B1, ICMT, IDO1, NR1H3, PGR, PTGS1, SLC6A3, UGT2B7
Column: 41598_2025_98745_MOESM1_ESM.pdf-17-31

Genes (21): ADORA3, AKR1B10, ALOX5, AR, BACE1, CYP17A1, CYP19A1, HSD11B1, HSD11B2, MAPK3, NPC1L1, NR3C1, NR3C2, PGR, PTGES, PTPN11, PTPN2, SERPINA6, SHBG, SIGMAR1, SLC6A3
Column: 41598_2025_98745_MOESM1_ESM.pdf-17-32

Genes (21): ACHE, AR, BCHE, CHRM2, CYP17A1, CYP19A1, CYP2C19, CYP51A1, ESR1, HMGCR, NPC1L1, NR1H3, NR1I3, RORA, RORC, SHBG, SLC6A2, SLC6A4, SQLE, SREBF2, UGT2B7
Column: 41598_2025_98745_MOESM1_ESM.pdf-17-33

Genes (21): ADAM17, AR, BRD2, BRD4, CDC7, CYP19A1, ESR2, FABP1, GLUL, GPBAR1, HSD11B1, IL6, JAK1, KMT5A, NOS2, NR3C1, NR3C2, PTGS1, SERPINA6, SHBG, SRD5A2
Column: 41598_2025_98745_MOESM1_ESM.pdf-17-34

Genes (21): AKR1B10, APP, AR, C5AR1, CCR1, CYP19A1, HSD11B1, HSD17B3, KCNH2, NR1H4, PDE10A, PRCP, PSEN2, PTGES, PTGS2, PTPN1, RHOA, SAE1, SRD5A1, TOP2A, TRPV1
Column: 41598_2025_98745_MOESM1_ESM.pdf-17-35

Genes (21): ACHE, CCNB3, CHRM1, CHRM2, CHRM3, CHRM4, CHRM5, GSK3B, HSD17B2, IDO1, IL6ST, JAK1, JAK2, JAK3, KCNH2, PIM3, PRKCA, PRKCD, PRKCG, PSEN2, TYK2
Column: 41598_2025_98745_MOESM1_ESM.pdf-17-36

Genes (21): ACP1, AKR1B10, CD81, CDC25A, CDC25B, CES2, ESR2, FABP1, FNTA, HSD11B1, NOS2, PDE4D, PLA2G1B, POLB, PREP, PTGES, PTPN1, PTPN2, PTPRF, RORC, TERT
Column: 41598_2025_98745_MOESM1_ESM.pdf-17-37

Genes (20): CA1, CA2, CA9, CCR1, CYP19A1, GABBR2, GCGR, GRM5, HIF1A, HSD11B1, IDO1, KCNA5, MAPK8, NPY5R, PDE10A, PER2, PGGT1B, SLC10A2, TRPV1, UGT2B7
Column: 41598_2025_98745_MOESM1_ESM.pdf-17-38

Genes (21): ADORA1, ADORA2A, ALK, CCR1, CNR2, CYP2C19, CYP2C9, CYP3A4, CYP51A1, EPHX2, LSS, NOS2, NR1H4, NR1I2, PDE10A, PIK3CA, PIK3CB, PIK3CD, PIK3CG, PTGES, REN
Column: 41598_2025_98745_MOESM1_ESM.pdf-17-39

Genes (21): ADCY10, ALOX12, ALOX15, AR, CYP19A1, ESR1, ESR2, ESRRA, ESRRB, GPER1, HSD17B1, NR1H2, NR1I3, NR3C1, PGR, POLA1, SHBG, SLC22A2, SLC6A3, SLC6A4, STS
Column: 41598_2025_98745_MOESM1_ESM.pdf-17-41

Genes (42): ACP1, ATP12A, BCHE, CD81, CDC25A, CDC25B, CES1, CES2, DRD2, ESR1, ESR2, FABP1, FABP3, FABP4, FABP5, FNTA, GLUL, GPBAR1, HSD17B2, HSD17B3, IDO1, IL6, LTB4R, NR1H3, NR1I2, NR1I3, PDE4D, PLA2G1B, POLB, PPARA, PPARD, PRKCH, PTGS2, PTPN1, PTPN6, PTPRF, RORA, RORC, SCD, SLC6A4, SRD5A1, SRD5A2
Column: 41598_2025_98745_MOESM1_ESM.pdf-18-NOS2

Genes (11): CES2, ESR2, HIF1A, LTB4R, NR3C1, POLB, PPARA, PPARD, PTPN1, PTPN2, PTPN6
Column: 41598_2025_98745_MOESM1_ESM.pdf-18-SERPINA6

Genes (34): ADRB1, ADRB2, ADRB3, CA12, CA13, CA14, CA3, CA4, CA5B, CA6, CA7, CDK5, CDK5R1, CDK9, CHEK1, CHRNA3, CHRNB4, DRD1, FABP3, FABP4, FKBP1A, JAK2, JAK3, LTB4R, MAPK14, MIF, MPO, NOS1, NOS3, PARP1, PIM1, PRKDC, PTPN1, TYK2
Column: 41598_2025_98745_MOESM1_ESM.pdf-18-PRKCA

Genes (37): APH1A, APH1B, AVPR1A, AVPR2, BRS3, CA1, CA2, CALCRL, CCNB1, CCNB2, CCNB3, CDK1, CTRC, CTSL, CTSS, CTSV, F2R, GABBR1, GABBR2, ICMT, KCNA5, LIPA, MAP3K5, MDM2, MMP1, MMP3, MMP9, NCSTN, NR1H3, PARP1, PER2, PPARG, PSEN1, PSENEN, PYGL, THRA, UBA2
Column: 41598_2025_98745_MOESM1_ESM.pdf-18-SLC18A3

Genes (42): ABCC9, ADORA3, APH1A, CHEK1, CYP17A1, CYP2C19, EGFR, FNTA, FOLH1, GCGR, HMOX1, HSD11B2, LRRK2, MAP2K1, MAP3K14, MAPK1, MAPK14, MAPK3, MMP1, NCSTN, NPY5R, NR3C2, OPRM1, PER2, PGGT1B, PGR, POLB, PRKCB, PRKCE, PRKCH, PRKCQ, PSEN1, PSENEN, PYGL, RASGRP1, SERPINA6, SHBG, TRPA1, TRPV1, TRPV3, TYMS, UGT2B7
Column: 41598_2025_98745_MOESM1_ESM.pdf-18-CYP2C9

Genes (39): ALOX5, AR, CYP17A1, CYP19A1, CYP51A1, FNTB, G6PD, GPBAR1, HMGCR, HSD11B2, ITGA4, ITGAV, ITGB1, ITGB3, LTB4R, NPC1L1, NR1H4, NR3C1, NR3C2, PPARA, PPARD, PPARG, PRKCH, PTGDR2, PTGER1, PTGER3, PTGER4, PTGFR, PTGS1, PTGS2, PTPN11, PTPN6, SERPINA6, SHBG, SIGMAR1, SLC6A3, TNF, TOP1, TOP2A
Column: 41598_2025_98745_MOESM1_ESM.pdf-18-PTGER2

Paper: PMC12032281 (part 1 of 2)
